Gene lists read by software from the paper's tables and supplementary files (Rummagene). Names were converted to human gene symbols, whatever the organism studied; row order is not kept.

Genes (140): HERC5 CMPK2 NTNG2 TRIM21 S100A3 ERI1 CSRNP1 OAS1 TRIM5 TNFRSF10D CMTR1 NUAK2 SLC25A28 HERC6 STX11 ACTRT3 TDRD7 CASP10 OASL MPP4 MX2 CHST1 OAS2 OAS3 CIMAP1B GBP4 GBP1 SLC4A3 CPEB1 CFH IFI44 ISG20 HELZ2 TMEM171 CNP SELPLG IFIH1 BRCA2 IFIT2 GBP3 MX1 IFITM1 DHX58 SLC12A8 PARP12 RGL1 MYD88 ADPRS NR4A2 TAP1 EDN1 BMP4 SRD5A2 IL15RA DUSP16 EXTL1 BLZF1 IFITM3 SAMHD1 IFI35 ISG15 N4BP1 IFIT1 SERPING1 APOL1 ATF3 APOL2 VCAM1 TRAFD1 PML PLSCR4 IL15 TRAF3IP2 PPM1K IFIT3 EPSTI1 CEBPD PHACTR4 BCL11A ID1 CLDN23 HOXD8 PNMA2 SLFN11 SAMD9 TREX1 ZNF107 BATF2 TM4SF1 TRIM14 NDNF ABCC9 LZTS1 GATA6 SAMD9L ADPRM ZNFX1 USP18 CASP1 TFAP2C SERPINB9 TRANK1 RSAD2 SPON1 IL6 PNPT1 B4GALT5 LAP3 LY6E C17orf67 ZC3HAV1 RIGI KLHL13 TMEM121 TRIM38 KSR1 GAS1 NCOA7 SP110 FRMD3 UBE2L6 SOCS1 ENPP2 PLEKHA4 IRF7 MLKL RBM43 EIF2AK2 KCNJ15 PARP14 PSMB9 IFIT5 DDX60 ZBTB42 MT2A STAT2 CLCA2 XAF1 C21orf91 KCNS3
Column: ppat.1012426.s020.xlsx-ISGs_IFNb_up_IRF9-dep_3dpt-SYMBOL; ppat.1012426.s020.xlsx-ISGs_IFNb_up_IRF9-dep_3dpt-ENSEMBL

Genes (149): EDN1 PLSCR4 IFI35 RGL1 KSR1 IFI44 BCL11A NCOA7 ENPP2 CLCA2 TNFRSF10D SAMHD1 ADPRM TRIM14 CLDN23 PNMA2 PARP12 GBP4 BMP4 CASP1 IRF7 OASL ACTRT3 LZTS1 APOL1 TMEM171 OAS1 ERI1 SRD5A2 IFITM1 ZBTB42 PHACTR4 TMEM121 STX11 IFIT3 SPON1 PARP14 TRIM38 TM4SF1 KCNJ15 IL6 TG B4GALT5 NDNF NR4A2 RIGI DHX58 SERPINB9 CPEB1 TRAF3IP2 CASP10 GBP1 IL15 CXCL11 PNPT1 NTNG2 FAM107A VCAM1 IL15RA CFH KCNS3 IFIT1 TREX1 SLFN11 EIF2AK2 IFITM3 HERC5 GAS1 CMPK2 STAT2 CHST1 IFIT5 PPM1K TNFSF13B IFIH1 HERC6 FRMD3 ZNF107 SP110 IFIT2 MX2 C17orf67 S100A3 C21orf91 GATA6 TDRD9 NUAK2 BRCA2 ADPRS MX1 TRIM5 TFAP2C CXCL10 TAP1 TRAFD1 BATF2 TRANK1 ATF3 PML AKAP3 LAP3 TRIM21 ABCC9 RBM43 ID1 DUSP16 ZNFX1 EXTL1 KLHL13 APOL2 GBP3 SELPLG SLC12A8 ISG15 CIMAP1B CSRNP1 PROX1 XAF1 SLC25A28 MYD88 PSMB9 CEBPD SLC4A3 SAMD9L OAS2 ZC3HAV1 LY6E SAMD9 HOXD8 BLZF1 N4BP1 UBE2L6 MLKL ISG20 TDRD7 OAS3 SOCS1 RSAD2 MPP4 LAMP3 CNP EPSTI1 PLEKHA4 HELZ2 USP18 MT2A DDX60 SERPING1 CMTR1
Column: ppat.1012426.s020.xlsx-ISGs_IFNb_up_IRF9-dep_8dpt-SYMBOL; ppat.1012426.s020.xlsx-ISGs_IFNb_up_IRF9-dep_8dpt-ENSEMBL

Genes (95): GBP2 CCDC85A LIMK2 HIVEP2 TCAF2 MB21D2 CSRP2 OTUD1 MYC HELB BIRC3 BHLHE40 SLC2A3 APOL6 BCL3 S1PR3 IL7R ADAMTS5 XIRP1 FEM1C ARID5A NFKBIZ PIM1 CISH CD274 IFI16 TMEM217 PARP9 HLX CCL2 MAP3K8 CFB CA13 DTX3L SOCS3 HEYL ETV7 SHROOM3 MARCHF1 CAMK1G SEMA6B IRF1 CREBRF AQP3 TRIM69 FLT1 GCA HAPLN3 HSD11B1 FNIP2 XBP1 SIM1 CH25H NOCT SECTM1 ZC3H12A STAT1 IRF9 SERPINE2 ERRFI1 TNIP3 TIFA DUSP1 FZD5 ARRDC4 ZNF608 ANXA3 KCNA3 PLSCR1 KIAA0040 ACAN REC8 GPR85 STAMBPL1 TRIM25 CCL7 MSRB1 PDCD1LG2 IKZF2 TEAD4 FBXO6 SIX1 NFKBIA CHST3 FAS NAMPT UGCG BACH1 ENDOD1 DCUN1D3 RTP4 RNF19B GADD45B GPR37 ETS2
Column: ppat.1012426.s020.xlsx-ISGs_IFNb_up_IRF9-indep_3dpt-SYMBOL; ppat.1012426.s020.xlsx-ISGs_IFNb_up_IRF9-indep_3dpt-ENSEMBL

Genes (98): GBP2 SOCS3 ETS2 TEAD4 NAMPT ANXA3 MOB3B CSRP2 ERRFI1 SIX1 IRF1 GBP5 TMEM217 CAMK1G BIRC3 KCNA3 CD274 ZC3H12A TRIM25 ZNF608 BHLHE40 ACAN STAT1 FEM1C IFI16 SIM1 FZD5 FBXO6 ARRDC4 SLC2A3 SECTM1 PLSCR1 TNIP3 SEMA6B ENDOD1 ETV7 APOL6 PARP9 AQP3 TIFA BACH1 KIAA0040 CHST3 RTP4 MAP3K8 ADAMTS5 CA13 S1PR3 DCUN1D3 NFKBIA PDCD1LG2 XBP1 FNIP2 REC8 BCL3 PIM1 GPR37 HAPLN3 GPR85 STAMBPL1 GADD45B SERPINE2 HELB TCAF2 MSRB1 MB21D2 GCA ANXA2R DUSP1 HLX HSD11B1 HIVEP2 CCL7 NOCT IL7R CCL2 UGCG CH25H FAS TRIM69 MYC XIRP1 RNF19B HEYL IRF9 MARCHF1 ARID5A CREBRF SHROOM3 CISH FLT1 CCDC85A LIMK2 CFB NFKBIZ IKZF2 DTX3L OTUD1
Column: ppat.1012426.s020.xlsx-ISGs_IFNb_up_IRF9-indep_8dpt-SYMBOL; ppat.1012426.s020.xlsx-ISGs_IFNb_up_IRF9-indep_8dpt-ENSEMBL

Genes (8): TNFRSF10D MT2A CASP10 KCNJ15 CLCA2 SPON1 IL6 TM4SF1
Column: ppat.1012426.s020.xlsx-IFNb_up_IRF9-dep_sT_overlap-Unnamed_1; ppat.1012426.s020.xlsx-IFNb_up_IRF9-dep_sT_overlap-Unnamed_2

Genes (48): TAP1 SERPING1 PSMB9 IFITM1 TRIM21 IFITM3 SRD5A2 SAMHD1 APOL2 PML TRIM14 LY6E EIF2AK2 NTNG2 UBE2L6 PPM1K APOL1 SAMD9 EPSTI1 PARP14 CIMAP1B TREX1 CEBPD ZNFX1 SELPLG PARP12 IFIT5 ISG15 GBP4 XAF1 CHST1 TFAP2C NR4A2 IFIT1 PLEKHA4 ABCC9 SLC4A3 IFI35 SP110 DDX60 STAT2 TRIM38 SAMD9L TRANK1 TDRD7 GBP3 RBM43 SLC25A28
Column: ppat.1012426.s020.xlsx-IFNb_up_IRF9-dep_sT_overlap-IRF9-dep_down_by_sT

Genes (46): OAS1 MX1 IFIT3 GBP4 STX11 CIMAP1B IFIT5 CLDN23 SAMHD1 STAT2 GBP3 IL15 APOL2 HERC6 SERPING1 PARP14 HERC5 LY6E CMPK2 IFI35 EPSTI1 PLEKHA4 IFIT1 SAMD9 ISG15 TRIM14 SLC4A3 TRANK1 RSAD2 ABCC9 SAMD9L TDRD7 OAS2 IFITM1 PARP12 RBM43 IRF7 KCNS3 XAF1 IFITM3 MX2 TAP1 TREX1 IFIT2 DDX60 SLC25A28
Column: ppat.1012426.s020.xlsx-IFNb_up_IRF9-dep_sT_overlap-Unnamed_5

Genes (63): DDX60 SLC25A28 RSAD2 SERPING1 TFAP2C PML MX2 SP110 EIF2AK2 UBE2L6 STAT2 ABCC9 IRF7 CLDN23 PPM1K ZNFX1 IFIT2 OAS2 IFIT1 IFIT5 TRIM38 CHST1 TRIM21 TDRD7 SRD5A2 GBP4 EPSTI1 CMPK2 PSMB9 CIMAP1B PARP12 KCNS3 IFITM1 SAMD9 HERC6 TRIM14 IFI35 TAP1 SAMD9L IL15 RBM43 LY6E TRANK1 STX11 ISG15 TREX1 APOL1 CEBPD NR4A2 NTNG2 APOL2 IFITM3 XAF1 IFIT3 HERC5 PARP14 SELPLG OAS1 MX1 GBP3 SAMHD1 SLC4A3 PLEKHA4
Column: ppat.1012426.s020.xlsx-IFNb_up_IRF9-dep_sT_overlap-Unnamed_6

Genes (9): KCNA3 TNIP3 SERPINE2 CCL7 CH25H CCL2 HSD11B1 SEMA6B ZC3H12A
Column: ppat.1012426.s020.xlsx-IFNb_up_IRF9-indep_sT_overlap-Unnamed_1

Genes (10): CCL7 HEYL ZC3H12A SERPINE2 TNIP3 CCL2 SEMA6B CH25H KCNA3 HSD11B1
Column: ppat.1012426.s020.xlsx-IFNb_up_IRF9-indep_sT_overlap-Unnamed_2

Genes (9): PLSCR1 DTX3L IRF9 SECTM1 CREBRF APOL6 FBXO6 PARP9 STAT1
Column: ppat.1012426.s020.xlsx-IFNb_up_IRF9-indep_sT_overlap-IRF9-indep_down_by_sT

Genes (16): APOL6 ACAN GPR37 SECTM1 ETV7 IRF9 FNIP2 ADAMTS5 PLSCR1 RTP4 OTUD1 STAT1 CCDC85A DTX3L CREBRF PARP9
Column: ppat.1012426.s020.xlsx-IFNb_up_IRF9-indep_sT_overlap-Unnamed_5

Genes (17): PLSCR1 IRF9 APOL6 PARP9 FBXO6 OTUD1 ETV7 RTP4 GPR37 FNIP2 CCDC85A DTX3L ACAN SECTM1 ADAMTS5 CREBRF STAT1
Column: ppat.1012426.s020.xlsx-IFNb_up_IRF9-indep_sT_overlap-Unnamed_6

Genes (1213): KCNE3 PTPN7 IL38 IQGAP2 INPP5D RBM47 DDC CDYL MCF2L2 TRIM31 WDR93 ESPN TC2N KL SEMA5B F11R MTLN ZBTB16 SCNN1G PRRT4 GNA14 MYRIP COL19A1 ADORA3 SHROOM3 FAM169A VGF SARDH OGDHL MAPRE2 LRRC52 ACOT12 PTPRR NIPAL1 SLC28A1 SFRP4 MTUS2 DCHS2 STRBP KCNH2 FSD2 WFDC8 CIDEA DLGAP3 CCDC178 DLG2 GNAO1 LEF1 CPB2 AQP2 SLC60A1 NRG1 PDZD2 FAM124A CALCA GHRHR KCNJ5 ADGB PPARGC1B ANXA13 TGM5 NTRK1 ANK1 VSTM1 WNT3 CYP7B1 AQP8 SLC36A3 LRMDA TTLL6 AMDHD1 SLC12A1 DNASE1L3 KCND3 FSTL4 NMNAT3 NEURL1 KLHDC8A CDHR1 PCSK6 CRTAM C1QL1 ADAMTS20 CPLX1 MAK CHRNB3 EOMES TBC1D21 C1orf94 ANK3 CYP46A1 PLPPR1 PRAC2 CES1 ATP8A2 LAMA1 PAK5 MLXIPL POU4F1 RASL12 UGT1A10 GAD2 GNAL SRGAP3 NKX2-6 HS3ST2 TLL1 SORBS2 CHRNA6 DPYS ERMN CRYL1 DUOX1 EBF2 GAD1 SORCS2 ATP12A SH2D1B CR1 FGF9 ITGA8 GPR179 CELF5 ASTL DIPK1C DNAH10 ARHGAP9 NKX6-1 SMOC1 COBL MEGF11 CCDC85A UGT1A8 ZDHHC19 TRPM1 ARGFX HK1 RORB CALCR SFTPC GCM2 MYCL ENOX1 SIRPG TPM3 SHISAL2A CCDC7 ARHGAP8 MGAT4A CCL15 SLC24A3 C1orf210 TRIM54 FAM184A MTTP TMEM132E PLA2G4E HOXB4 ST14 WNT6 BATF ANKRD55 METTL24 ALK SLC17A4 CACNB4 ULBP2 MLN SH3RF2 ACTL8 DUSP26 ADAMTS9 KRTAP5-11 GDA TUBB2B SAXO1 NCAM1 CCDC42 C14orf39 TMCC3 ZG16 SLC30A2 FKBP5 LRRN2 KLRG2 ACSBG1 CR2 MROH9 SYT16 SLC1A1 LIN28B NYAP2 AKR1C4 FLVCR2 SPATA31D1 RGS6 LIMCH1 HNF1B CLSTN2 BOLL MCTP1 LHX4 TESMIN INSRR ENAM CNTN2 HOXB2 PRSS38 CLEC12B CREG2 IGFL3 DOK7 TTLL9 MARVELD3 RCAN2 NEUROG2 PDE6C FHIP1A YBX2 MORN5 HSF5 DPYSL5 COL25A1 IGFN1 DAB1 BIK CRYBG2 LPO PRKCQ GZMA TLX2 NRG2 IGF2BP1 CD48 SLC16A9 CDO1 TRIM36 MEIOB C2CD4B SLC2A5 ATP6V1B1 PRKCH ABI3 GCH1 EIF4E1B EYA2 POU4F3 DYSF MEI1 GPX5 PRMT8 CTNNA2 SP140 ENPP5 KCNQ1 DNAH14 SERPINI1 KCNIP1 RASL10B TASP1 LAMC3 TFAP2B RHEX SCN9A HLA-DMB ALB ITGAM SLC7A2 FMO3 BLNK LHX2 C6orf52 SALL4 PPFIA4 SOSTDC1 ABCC12 DRC1 HTR6 LIPK PGPEP1L C10orf71 TDRD9 B4GALNT3 SLC37A1 MAEL HOXA3 CRHBP DOC2B KBTBD12 ADGRV1 IL26 PKD2L1 CTNND2 IQSEC3 MAPK4 RIMS1 HCK SYT13 TMEM63C PPEF2 SEC22B VSTM2B PCSK5 CHD7 NPAS3 PLEKHA7 VWF TRIM69 IL33R TSGA10 VWA3B VCAM1 MAJIN FAM117A GDF6 CIITA KCNK12 C9 ADCYAP1R1 PPP2R2C HSD17B3 TRIM15 MAN1A1 TMEFF2 MAB21L4 CNGB1 SCN11A BCL11B KCNK3 CHIA SYCP1 CDC27 RHOU ARHGAP20 CCL21 RSPO3 IL17A NKX2-4 RTN4RL1 LIPG SEMG1 CYP11A1 PCSK9 AGBL3 ROBO3 CPLX2 SLC5A12 SHANK2 NCMAP CHMP7 SCHIP1 CHST8 ITPR1 ERC2 KRT27 RHCG CDKL2 DNER M1AP LYSMD2 IKZF1 TGFA ICAM2 CXCR1 EFNA5 GPR39 MERTK SPAG17 CFAP58 RAPGEF5 GABRR1 RAB37 CELF2 BMP8B COL9A1 OPRD1 BACH2 CNR2 SLC29A2 NAT1 EPB41L4B HFM1 NCCRP1 CLVS1 DOCK8 KIF5A CCDC3 MYLK3 HMGCLL1 PADI2 FYB2 CFAP100 CFAP52 CFAP92 SKAP2 NAV2 FBXO39 HCRTR2 ADGRG3 TNNI1 SHE SYN3 PKHD1L1 CFAP206 CCL11 KCNA2 OR2AG1 BPIFA1 SIRPD HOOK1 MYH11 DNAH8 KCNN3 RASGRF1 RGS3 HBA1 ZNF595 SIX6 GALNTL6 CLMN SOX30 EPB41L4A PDE2A GRHL3 TMPRSS11A ITGA9 CDKN2A SNX16 ECE2 SP6 FAM194C PNKD LGR5 PDE4B KIAA1671 KAZN PPP1R14C MCC KCNMB1 CEACAM4 ITGB4 RYR3 CERKL ANKRD6 SLC15A1 DEF6 ASTN1 CHST13 CCR8 CLCA4 MYO7A PRR15 MAP7 SOX6 GALNT8 TBX20 TRIM67 IL20RA KCNJ6 PADI6 LHX8 GPR4 TERB2 SLC14A2 AK9 PIWIL2 RRAGD GRB14 DSCAML1 RPE65 SIAH3 SCN1A ATP8A1 WT1 MYZAP GLB1L3 PRUNE2 NXPH2 KLRC1 KCNK13 LCP2 CCDC172 SLC9A2 CCDC30 CXCL13 SLC10A4 CDON TLR2 SEZ6L ROPN1B QRFPR FAM184B CLC XKR6 TPH1 SYCP2L SLC30A3 OCA2 SORBS1 DCLK1 CAMK4 NOS1 AP3B2 ACCSL ADAP1 NRXN2 KLF17 CRYBA4 CACNG4 TPD52 PGR CRTAC1 DYNC1I1 RAB3C LOXHD1 SYT2 CLEC12A LMX1B PEX5L FOXB1 SLC6A7 SNX31 MYO1D CLNK FCRL5 CXCL9 CCT6B APOBEC1 ZNF662 PTGER3 PACSIN1 C16orf96 PCSK2 CYP2S1 CPNE5 ADAP2 DLEU7 CLCN1 DDX4 COL26A1 P2RX3 NR5A2 RSPO1 MMD2 CD300LG TSPAN15 ALPL NUP210L SEZ6 FER1L6 TACR1 PIPOX CPLX4 TRPC7 C9orf43 CACNG2 RORC MAN1C1 SCN4B IGDCC3 TMEM196 BAGE MSH4 F5 DPPA3 CACNB2 GRIK4 PDE4DIP CNGA1 LDLRAD4 RPGRIP1 CD200 TPPP2 IRF6 ARFGEF3 ELAPOR1 SYT9 MOBP GASK1A ABCC8 PALM2AKAP2 SPTLC3 TMOD1 CRACD TAFA2 HEYL PAX6 PPM1L PLCXD3 EFCC1 KCP ADAM23 C18orf63 NINJ2 MYLIP SHISAL2B ZNF804B KCNE1 RIMS2 LHX9 BANF2 NPFFR1 AMBP GTSF1 VSX1 HTR3A TRIM71 ACADL CAMSAP3 SLFN13 IGSF21 COL15A1 TLR6 ZNF423 BPIFB1 PADI4 CIMAP2 TMEM61 SLC6A4 GALNT18 SSUH2 KALRN THSD7A GRAMD2A PHYHIPL OTOF SEMA3E CAMTA1 TECTA HEPHL1 SIGLEC11 ADAMTS16 DKK2 GYS2 RFX4 SLC45A2 AGBL4 GRIK5 CDH1 EDARADD ULBP1 TMEM207 PKP1 TDRD12 SYT17 TMEM151B ADAM22 LHFPL3 COL4A4 SLC7A14 IRAG2 FRMD3 SLC30A8 CNGB3 FRMD4A LVRN DLX1 HKDC1 EPB42 CLYBL BDNF KCNA6 ADAM21 ATP2B2 LRFN2 DAO NCKAP1L FETUB DNAI2 MAPT RBM20 FOXA1 CD200R1 ABLIM2 DNM3 HBB LRRC8D NEB SV2B PPM1E DNTT ASPA DLGAP1 MED12L VASH2 GLYATL1 RAX TMEM108 MAST1 ONECUT3 CHRNB4 IHH RUFY4 NOL4 CEACAM3 NR6A1 AKR1B15 ADAM28 KIF21B TIPE3 GRAP2 CTNNA3 C1orf146 TAL1 SIGLECL1 ADGRG7 PTCHD3 EIF4E3 NOS1AP GAREM1 ATF3 ERBB4 FGF14 SLC36A2 PLA1A HEY2 KIAA0319 KCTD19 ASXL3 WDFY4 SLC16A6 LILRA5 DSPP SCARA5 INSC CABP1 MAL2 OR13A1 RUNDC3B NTM MYO18B SRCIN1 OTULINL ANKRD30BL SKAP1 PRKAG2 FRZB CPN1 ST8SIA1 RHBG ST6GALNAC2 CAGE1 SLC4A10 ZIC1 FAM81A CDK18 CASQ2 EFNA3 ALX4 LGSN B4GALNT2 SMC1B TSNARE1 FAM117B TNFRSF11A NOTCH4 SLCO5A1 CLDN14 KRT3 TLL2 RIMKLA IL23R TEX26 CFAP221 UNC45B MMP28 CFAP299 ADAD1 IRF8 SLC6A11 UNC5A KRT84 SIGLEC5 DNAH6 TMEM45B TEX14 RAD51AP2 MYO5B KLRK1 RIIAD1 FAM47E EMID1 LYPD6B HOXC13 FGF8 RGMA PNOC REC114 EFCAB5 HYDIN ADCY1 COL24A1 VAX1 GRIK1 GAL3ST2 LRRIQ1 ZPLD1 ZNF718 UBASH3A ADAMDEC1 CXCR2 VSIG2 GATA6 CPVL NDRG4 MAP3K9 EGFLAM ZNF831 TRPM6 SPAG6 DISP3 BDH1 GREB1L GUCY2C SHCBP1L FOXB2 GRIA2 DPYSL2 OTOP1 RXRG TSHR ANO3 SGPP2 MYH8 ODAD2 ZSWIM5 DOCK4 SLC5A4 ENTREP2 CPB1 PCOLCE2 BMP3 PKD1L2 GFI1 NME9 GPM6A SCN10A JPH1 PRKCG NKX1-2 ASB17 HIVEP3 CGN TDRD1 IFNLR1 SLC22A7 ANO2 PXT1 B4GALNT1 HORMAD2 DMTN TRIM9 GCLM CR1L OCLN IL18RAP HERC5 SEMA6D TRPM3 CFI TEC TTC29 CLGN STK31 SCUBE1 DPT GCK GUCY2D FKBP6 ANKS1B CDH26 TMT1B SNTG1 VSX2 SLC16A12 MT1F SYNPR SLC26A4 TNFRSF9 KCNJ1 ST8SIA6 IL16 CACNA1D NMNAT2 PAX9 PPFIBP2 SH3GL2 ADGRG5 SYN2 NEFM GAREM2 CCDC198 ROS1 SLC35F3 SCEL PTPRE CGREF1 PFN3 ABHD12B ATRNL1 RNF43 APOH CFAP144 C1orf141 PRRG4 ITK CACNA2D4 PTPN3 MPV17L ABAT LMO1 RAD21L1 KIF5C LRTM3 NR2E1 SRRM3 SLC18A2 PDLIM3 FGF10 DLX5 STAT4 OTUD7A PID1 MMP7 TBCK MMRN1 FRK KCNB2 TAFA4 PLXNA4 C2orf72 TCF21 DGKG LRP2 HOPX TPH2 GATA3 GFRA3 KLHL32 NGEF MRO CFAP61 FBXW12 ZNF704 PGLYRP3 PURG PRR5L SV2C TBXAS1 PIP5K1B FHL2 SMYD1 CDH5 EPHX4 ZNF541 ILDR2 PLA2G4D RRH PIEZO2 LHX6 PLCG2 POU2F3 PPP1R1C RPH3A SIGLEC6 WNT8B IRF4 ELOVL7 ST6GALNAC5 HNF4A CSHL1 GPRC6A CFAP53 SPACA1 MAP3K13 SLC26A5 SOX11 BSPRY PTPRB WFDC13 PLCE1 SRGN VWA2 RGS9 SLC6A5 LTA PDE3B CHRDL2 CACNA2D3 RNF17 TMPRSS13 RASGRF2 ELMOD1 PRDM16 SALL2 HDAC9 SLC9C2 PLEKHG1 FLT3 IL37 MUC22 C4orf17 AGAP2 PAX7 SH3BGRL2 NPL GPA33 MYO5C B3GNT6 NTN1 SLA RPP25 INSM1 DYTN SLC27A2 GHR FBXO15 VAT1L CPNE4 COL17A1 C1QTNF9 SOX1 EYA4 C3orf70 KCNB1 TSBP1 SYT6 CD247 DNAH12 SPINT4 RAB39A RPS6KA5 TSPAN33 CORIN CDH22 THNSL2 EPCAM ASB10 NECTIN1 NOS3 RNF212 CPEB1 MYO3B TM4SF5 CLUL1 NECAB1 MATCAP2 JHY PDE11A NKX2-5 PKNOX2 JAKMIP1 ATP2C2 SLCO2B1 IKZF3 CTSE SYT1 NRCAM SLC9B1 CDS1 IGSF9 SVOP FBXO16 ODF1 RAB19 ETNPPL TENT5C G0S2 SIRPB2 SLC44A3 BARX2 RASGRP4 TLCD4 CHRM1 WFDC11 RBM44 ANKRD18A SPON1 ARMC3 STAP1 CADPS TOGARAM2 LAMP5 PSMA8 FGL1 RSPH14 ROPN1 PSD2 DNAH17 SATB1 KCNG3 SH2D3C TSPAN11 TTN DTNA FNDC1 C2orf80 GRIN2A CNPY1 PDE6A CRHR2 BSN DMRT1 CLDN10 FMO1 FGF6 PAX5 RNF220 IL1R2 MYOT SP8 CAMK2B ANKRD31 MUC21 ARHGAP15 CUX2 GRIP1 FOXR1 IL22RA1 WIPF3 P2RY2 CFAP65 CHN2 ANKS4B ST6GAL2 C8orf34 TREML1 LGR6 PCLO FZD3 FRMPD1 ACOXL CC2D2B CXADR PIK3AP1 SLC16A10 ASIC2 NTNG2 PIK3R6 MEP1B EFCAB6 SLC35F4 CD53 MOB3B COL28A1 IMPG1 SLC26A7 SOX5 FREM1 NRN1 CATSPERE ZC2HC1B LAD1 KCNAB1 WNT10B MS4A15 DYDC1 GSG1L PPP1R16B HID1 DNAH2 PDE4D SLC9C1 SELE CD5L ALDH1L1 NHLH2 NRAP SEMA6A ALDH1A2 LRRC36 TEX101 INAVA CFAP77 KRT85 TMPRSS12 MAPK10 HECW1 THSD7B SENP5 WNK2 KIF6 CLEC2L ADD2 PEBP4 RUNX3 STK33 PLCB2 TBPL2 GPR158 GPRIN3 LRRN1 HOMER2 EPHA6 RAB11FIP4 OPALIN MECOM GADL1 POU6F2 ERICH6B SLC24A4 KCNK10 ANKFN1 SNAP91 LRIT1 NT5C1A LCK SH3GL3 ERG SIM2 WNT9B GBX2 BPI
Column: ppat.1012426.s021.xlsx-H3K27me3_sT_d8_vs_ctrl-Unnamed_19

Genes (410): ZNF140 ZNF268 ATL1 CATSPERE PRKCB MICAL2 SENP7 TBC1D32 GPR158 ZNF141 ZNF43 CACNA1C TRIM24 ZNF599 BRIP1 RBAK ZNF558 RFX7 ZNF841 N4BP1 GPC5 CACNA2D4 KATNAL1 CEP85L ZNF544 ZNF566 MYOM1 ZNF26 NAP1L1 POLK ZNF12 CERT1 ZNF117 BAGE SPTLC1 OCA2 EPB41L5 LPAR1 ZNF626 ZNF37A ZNF571 DNAH14 UNC79 ZFP90 PMS1 ZNF736 CFAP44 SCTR ZNF527 ZNF585A ZNF274 MEIS2 CATSPERT ZNF383 ZNF445 TBC1D8 ZNF33B KCNE1 SHOC1 ZNF845 TBCK SGPP1 C1orf21 ZFP69 COL6A2 RANBP17 ZFP3 ARB2A PTPN13 ZNF623 ZNF260 ZNF680 ZNF594 ZNF615 SLC7A10 TYW1 MAPK9 ZNF596 RNASEH2B HIBADH MCU CRPPA TTC23L PTPRD ZNF273 ZNF717 ZNF107 SGCZ LTV1 ZNF883 ZNF559 ZNF836 DLG2 ZNF804A ZNF583 ATXN10 ZNF829 ZNF429 ZNF136 ZNF679 CDK17 DENND1B PDK1 ZFP30 ZNF333 ADK LYZL1 AKT3 ZNF585B GRM3 MGAT4C EXOC6B ZNF329 ZNF695 CEP170 ZNF578 ZNF484 KLHL1 ATF7IP ELMO1 GPHN SUSD5 HYDIN ZNF570 XPR1 ZNF486 ZNF420 ZNF708 ZGPAT ZNF716 GAB2 ZNF347 TRDN ZBTB20 ZNF514 UTRN SLCO4C1 ZEB1 CA10 FSIP2 ACOXL ZZEF1 ZNF564 ZFP1 ZNF431 MLLT10 ZNF726 SGMS2 ZNF44 ZFP37 ZFP2 IMMP2L METTL15 CFAP91 ARNT2 CEP128 ZNF678 ZNF718 ZNF682 ZNF483 AASS ZNF569 AGBL1 ALCAM CRIM1 SCLT1 ZNF618 KCNQ1 SGCD ZNF468 XAF1 DENND1A TMEM26 GRIK2 EPHA6 ZNF790 ZNF562 PCDHA1 CCDC171 ZNF28 HS3ST4 LPCAT2 EPHA5 SULF2 CNTLN PRAG1 CWC27 ZNF184 PDE10A CCDC14 MALT1 ZNF600 GSDMC ZNF14 ERBB4 ASIC2 ZNF595 CNTN5 ZNF772 CAT DDX10 TRIQK ZNF253 ASTN2 ZNF177 PEAK1 PELI2 ZNF727 ZNF90 ZNF397 SPAG16 OSBPL8 DLG1 MYLK CEP295 CXCL13 ZFP82 TUG1 ZNF461 CSMD3 TGM4 RSRC1 GNPAT TANC2 ZNF322 ZNF229 ZNF479 NNMT PCM1 AFG2A ZNF605 NEGR1 MAP4K5 ZNF606 ZNF208 IGF1R MAPK10 URI1 ZNF880 IFT88 MAGI2 ZFYVE28 ZNF69 ZNF568 LRMDA DDX27 TMEM132C JAK2 ZNF557 AP4E1 ZNF681 OSMR ZNF281 NFATC1 GTF2I GRXCR1 COL14A1 ZNF71 NEK1 ZNF23 FMN2 ZNF529 WWOX TMEM178A TANK TLL1 ZNF765 CPVL ZNF287 ZNF286A BICC1 MKLN1 THAP4 CEP70 ADGRG7 AHI1 ULK4 PIAS1 ZNF501 DNAJC1 ZFAT ZNF510 PTEN ZNF616 ZNF506 ADAMTS6 ZNF211 ADARB1 ZNF254 ZNF480 ZNF791 SLF1 SMAD2 ZNF721 ZNF610 MOB4 ZNF441 RBFOX1 IQCH CSMD2 FOXN2 ACBD6 EYS CFAP299 AFF3 CCDC122 SORT1 ADAM29 GABRB2 RAD51B COL12A1 ZNF577 OPCML ZNF195 ZNF430 FSIP1 PLSCR4 AGBL4 RB1 CHL1 ZNF160 NKAIN3 VPS13B MGMT GPC6 ZNF699 ZNF85 SPATA7 SOCS5 STT3B FASTKD2 ZNF181 CCDC148 ZNF737 ZNF180 ZNF230 CCSER2 ZNF493 ZNF257 CASP7 MED30 RABGAP1L ZNF844 TRPC4 ZNF266 DYNC2H1 ZNF10 SLIT3 GALNTL6 RPRD1B DCN ZNF91 EVI5 INPP4B SORCS3 NBPF1 CACNA1D RIC1 LEKR1 KIF13A KRABD5 ADCY9 CCDC85A ZNF146 DPP10 CNTNAP2 ZNF93 ZFP28 PDE5A HDAC9 ZNF320 ZNF100 CYP2J2 TASP1 CPNE8 WWC2 FOXN3 ZNF436 DIAPH1 MAGI3 PHTF2 GRAMD2B CCSER1 ZNF350 FCHSD2 COL21A1 ZNF300 ZNF439 SRD5A2 COL22A1 MOXD1 DPF3 CCDC91 SI ZNF763 LEMD3 ZNF267 PCCB DNAH6 CNTN1 MSRB3 RUFY4 OR10J1 TLK1 ZNF354A ZNF738 PRKACB ZNF624 PPP3CC MNAT1
Column: ppat.1012426.s021.xlsx-H3K9me3_sT_d8_vs_ctrl-Unnamed_19

Genes (89): IFI35 IRGM APOBEC3G FLRT3 CXCL12 IRF7 C1S PTK2B PARP10 EIF2AK2 IFI27 SEMA6D DTX3L HLA-A PDGFA XAF1 RSAD2 TRIM21 STAT2 HLA-C DDIT4 IFIT5 SLC15A3 IFIT1 MX2 B2M PML SAMD9 SEMA3D SSC5D HLA-E MID2 IFITM3 TRIM14 SEMA5A C1R FLRT2 OAS2 DDX60 HLA-G KCNJ8 IFITM2 OPTN NLRX1 PARP9 APOL1 GBP3 STAT1 IFIT2 ABCC9 SLIT3 PRKD1 TRIM56 ISG15 IRF9 DDX60L TRIM38 IFI44L OAS1 UNC93B1 COLEC12 ALPK1 CHRM2 IL33 HLA-F IRAK4 ATP1B1 CCDC92 TRIM35 TLR3 TREX1 IFI6 TNFRSF14 HLA-B HERC5 SAMHD1 RTP4 SERPING1 IFIT3 IFITM1 ZNFX1 PLXNA3 TRIM22 PLSCR1 APOBEC3F PARP14 MX1 SEMA3B CYP1A1
Column: ppat.1012426.s021.xlsx-Gene_set_Innate_immunity-Downregulated_genes_89

Genes (65): TXNIP GLIS2 DDIT3 HDAC5 VEGFA NFIL3 PRDM16 ZBTB8A NCOA2 JPH2 PPP1R13L PER3 NPAS1 LMO4 LDB2 TENM2 HIVEP1 STAT1 SORBS3 ZNF436 KLF11 FOXP2 KANK2 JDP2 ZMYM5 ZFPM2 TBX15 ZNF555 APBB1 ZBTB20 DACT1 KLF4 DKK1 MSC NR2F1 LMCD1 PCBP3 FOXQ1 HCFC2 KLF2 ANKRD1 ID2 KLF5 CXXC5 CREBRF PARP9 MITF ETV7 KLF8 ZNF536 RXRA RARG NR1D1 ZFHX3 IFI27 ID4 ATXN1 SAP30L CBX7 TRIB3 IRF7 OSR2 FNIP2 ZBTB4 NFIB
Column: ppat.1012426.s021.xlsx-Gene_set_Transcription-Downregulated_genes_65

Genes (48): CXCL12 NRCAM PCDH1 KITLG SORBS3 PTPRU GPNMB CNTN3 EDIL3 LSAMP ITGA8 PCDH7 APBA1 DPT AMIGO2 SSPN EPHA4 ROBO2 ATP1B1 NFASC PCDH10 CLDN23 ITGBL1 TGFBI ISLR TNXB TGFB1I1 IGFBP7 SEMA5A NCAM1 LAMA3 ACAN BOC S1PR1 NUAK1 EFS COMP MFGE8 CDH6 PARD3B EFNB2 VCAN PGM5 FBLN7 CERCAM ADAM23 SCN1B PCDHGA4
Column: ppat.1012426.s021.xlsx-Gene_set_Cell_adhesion-Downregulated_genes_48

Genes (66): BUB1 ANAPC1 NEK2 CHTF18 REEP4 RCC2 KIF14 CDCA7 HJURP KNSTRN KIFC1 CENPV SUV39H2 CDKN2A SMC4 UBE2C KIF18B SUV39H1 CHAF1B NDC80 PLK1 RPS6KA1 CKS2 MKI67 GPSM2 KIF20B XRCC2 CDC20 NCAPD3 RCC1 MIS18A CCNB2 TPX2 NLE1 KIF2C PTTG1 SASS6 SACK1D PSRC1 INCENP PRC1 CDCA3 AURKB CCNF NUDT15 NCAPD2 CDKN3 OIP5 CDCA8 ZWINT MAD2L1 BIRC5 CCNB1 NASP KIF22 BUB1B SPC24 DDIAS SPAG5 CENPF CDCA2 UBE2S AURKA SKA3 NOLC1 CCNA2
Column: ppat.1012426.s021.xlsx-Gene_set_Cell_cycle_and_divisio-Upregulated_genes_67

Genes (49): MDN1 CCT3 PA2G4 PFDN6 MRTO4 NPM3 CCT8 CCT2 CCT7 NOP58 PDIA6 RRP1B HEATR1 CCT6A FBL FKBP5 NOLC1 HYOU1 HSPE1 LYRM7 HSPA4 HSP90B1 GNL3L RCL1 NOP2 DKC1 CCT4 EBNA1BP2 NLE1 CDKN2A GEMIN4 EXOSC2 CCDC47 ISG20L2 HSPA8 BYSL HSPD1 BRIX1 PPIF LYAR IPO4 DDX21 BOP1 HSPA4L RRP12 PDCD11 RRS1 PDIA4 FKBP4
Column: ppat.1012426.s021.xlsx-gene_set_Protein_biogenesis-Upregulated_genes_49

Genes (14): ISG15 STING1 IFI6 TAP1 STAT1 HPRT1 TBP GAPDH B2M OAS2 IRF7 HLA-B IRF9 HLA-A
Column: ppat.1012426.s022.xlsx-Tabelle1-Target

Paper: PMC11333005 (part 2 of 2)
